Gene lists read by software from the paper's tables and supplementary files (Rummagene). Names were converted to human gene symbols, whatever the organism studied; row order is not kept.

Genes (12): KRT1 KRT10 KRT14 KRT15 KRT16 KRT17 KRT18 KRT3 KRT4 KRT5 KRT7 KRT9
Column: CJIDMM2019-9392414.nxml--Unnamed_5
Caption: group B parasites were isolated from both VL and PKDL patients as shown in **Table 1**  Genotypes of clinical isolates and their geographical originK4K16K10K9K1K2K8K12K11K13K6K3K14K5K18K15K17K7

Paper: PMC6701360
